Paper: PMC7982650 (part 2 of 45)
Source: Rummagene, which extracts columns of genes from supplementary tables. Genes are given as human symbols even where the study used another organism, and not in the table's order.

Column: Data_Sheet_2.xlsx-Table_S4-Unnamed_1
Caption: (Ishigaki et al., 2020). The details of the two GWAS data are provided in **Supplementary Table 1**  Click here for additional data file
Genes (2029): A2M, AAK1, ABCA1, ABCC1, ABCC5, ABCG1, ABHD12, ABI1, ABI3, ABL2, ABR, ABRACL, ACAP2, ACE, ACER3, ACOD1, ACOT11, ACP2, ACP5, ACRBP, ACSL1, ACTB, ACTG1, ACTR2, ACTR3, ACVRL1, ADA2, ADAM10, ADAM17, ADAM28, ADAM8, ADAM9, ADAMDEC1, ADAP1, ADAP2, ADCY3, ADCY7, ADGRE1, ADGRE2, ADGRE5, ADGRG6, ADIPOR1, ADISSP, ADM, ADORA3, ADPGK, ADPRH, ADRA2B, AFF1, AGAP3, AGFG1, AGTPBP1, AGTRAP, AHNAK, AHR, AIF1, AIM2, AKAP11, AKAP13, AKIRIN2, AKR1A1, AKR1B1, ALCAM, ALDH3B1, ALOX15B, ALOX5, ALOX5AP, ALPK1, AMDHD2, AMPD3, ANKH, ANKRD22, ANKRD37, ANKRD44, ANKRD9, ANKS1A, ANP32B, ANXA1, ANXA11, ANXA2, ANXA5, AOAH, AP1B1, AP2A2, AP2S1, AP3B1, AP5B1, APAF1, APBB1IP, APH1B, APLP2, APOBEC3C, APOBR, APOL4, APOL6, APPL1, APPL2, ARAP1, ARHGAP10, ARHGAP15, ARHGAP17, ARHGAP18, ARHGAP22, ARHGAP25, ARHGAP26, ARHGAP27, ARHGAP30, ARHGAP45, ARHGDIA, ARHGDIB, ARHGEF2, ARL11, ARL14EP, ARL2, ARL4C, ARL5A, ARL5B, ARL6IP1, ARL6IP5, ARL8A, ARL8B, ARMH3, ARPC1B, ARPC2, ARPC3, ARPC4, ARPC5, ARPIN, ARPP19, ARRB1, ARRB2, ARRDC2, ARRDC3, ARSA, ASAH1, ASAP1, ASCL2, ATF3, ATF5, ATF6, ATG16L2, ATG3, ATG4C, ATG7, ATM, ATOX1, ATP13A2, ATP13A3, ATP1B3, ATP2A2, ATP2B1, ATP5F1E, ATP6V0A1, ATP6V0B, ATP6V0D1, ATP6V0D2, ATP6V0E1, ATP6V1A, ATP6V1B2, ATP6V1C1, ATP6V1D, ATP6V1F, ATP6V1G1, ATP6V1H, ATP8B4, AURKC, AVPI1, AXL, AZI2, B2M, B3GALT4, B3GNT2, B3GNT5, B3GNT7, B3GNT8, B4GALT1, B4GALT5, BAG3, BAIAP2, BASP1, BATF3, BAX, BAZ1A, BBLN, BBS5, BCAT1, BCKDK, BCL2A1, BCL2L1, BEST1, BHLHE40, BHLHE41, BICD2, BIN2, BLOC1S1, BLOC1S2, BLOC1S6, BLVRA, BLVRB, BMF, BMP2K, BNC2, BNIP2, BNIP3L, BRCA2, BRI3, BST1, BST2, BTBD1, BTBD19, BTF3L4, C17orf107, C19orf38, C1QA, C1QB, C1QC, C1orf162, C1orf54, C2, C2CD5, C3AR1, C3orf62, C4orf33, C5AR1, C5AR2, C6orf62, C9orf72, CAB39, CABP4, CACNA2D3, CACNA2D4, CACUL1, CALHM6, CALM2, CALM3, CAMK1, CAMKK1, CAP1, CAPG, CAPNS1, CAPRIN1, CAPZA1, CAPZA2, CAPZB, CARD16, CARD8, CARD9, CARM1, CASP1, CASP4, CASP5, CASS4, CATSPER1, CBFB, CBL, CCDC107, CCDC112, CCDC170, CCDC28A, CCDC88A, CCL13, CCL17, CCL18, CCL19, CCL2, CCL23, CCL3, CCL3L3, CCL4, CCL4L2, CCL7, CCL8, CCNG2, CCNI, CCR1, CCRL2, CCSAP, CD14, CD163, CD163L1, CD164, CD180, CD200R1, CD209, CD22, CD274, CD276, CD28, CD300A, CD300C, CD300LB, CD300LF, CD302, CD33, CD36, CD37, CD38, CD4, CD40, CD44, CD47, CD48, CD53, CD58, CD59, CD5L, CD63, CD68, CD72, CD74, CD80, CD81, CD82, CD83, CD84, CD86, CD9, CD93, CDC42, CDC42EP2, CDC42EP3, CDC42SE1, CDC42SE2, CDC50A, CDCP1, CDK2AP1, CDKN1A, CDV3, CEACAM21, CEACAM4, CEBPB, CEBPD, CELF2, CEP15, CEP170, CEPT1, CERS6, CERT1, CETP, CFD, CFL1, CFLAR, CGAS, CH25H, CHCHD6, CHIT1, CHKA, CHMP1B, CHMP3, CHMP4B, CHMP5, CHRNE, CHST11, CHST15, CIITA, CIMAP1B, CIPC, CIRBP, CISD2, CITED2, CKLF, CKS2, CLCN7, CLEC10A, CLEC12A, CLEC2B, CLEC4A, CLEC4E, CLEC5A, CLEC7A, CLIC1, CLIP4, CLK1, CLN5, CLN6, CLN8, CLTA, CLTC, CMIP, CMKLR1, CMPK2, CMTM3, CMTM6, CMTM7, CNDP2, CNEP1R1, CNPY3, CNRIP1, CNTLN, CNTRL, COLEC12, COLGALT1, COMMD9, COMT, COQ2, CORO1B, CORO1C, CORO7, COTL1, COXFA4L3, CPEB3, CPEB4, CPED1, CPM, CPNE8, CPVL, CR1, CR1L, CREB5, CREBL2, CREBRF, CREG1, CREM, CRTAP, CRYBB1, CRYL1, CSF1R, CSF2RB, CSF3R, CSGALNACT1, CSGALNACT2, CSK, CSRNP1, CST3, CSTA, CSTB, CTBP2, CTBS, CTDNEP1, CTSA, CTSB, CTSC, CTSD, CTSH, CTSL, CTSS, CTSZ, CTTNBP2NL, CUEDC1, CUL9, CXCL1, CXCL10, CXCL11, CXCL12, CXCL16, CXCL2, CXCL3, CXCL8, CXCL9, CYB561A3, CYB5D1, CYB5R1, CYB5R4, CYBA, CYBRD1, CYFIP1, CYLD, CYP2U1, CYRIA, CYRIB, CYTH1, CYTH4, CYTL1, DAB2, DAPK1, DAPP1, DARS1, DAZAP2, DBNL, DCAF12, DCAF7, DCK, DCLRE1B, DCP2, DCSTAMP, DCTN4, DDAH2, DDX60L, DEK, DENND2D, DENND3, DENND4C, DENND5A, DENND6B, DHDH, DHRS9, DICER1, DIP2B, DISC1, DLEU7, DLG4, DLGAP3, DMXL1, DMXL2, DNAAF1, DNAAF9, DNAJA4, DNAJB1, DNAJB6, DNAJC5, DNAJC5B, DNASE2, DNASE2B, DOCK10, DOCK2, DOCK4, DOCK5, DOCK8, DOK1, DOK2, DOK3, DOP1B, DPEP2, DPEP3, DPP7, DPYD, DPYSL2, DRAM1, DRAM2, DSC2, DSE, DTNBP1, DTX2, DUSP1, DUSP2, DYNC1I2, DZIP1L, EAF1, EAF2, EBI3, ECM1, EEIG2, EFHD2, EFR3A, EGR1, EGR2, EGR3, EHBP1L1, EIF2AK3, EIF4A1, EIF4A3, EIF4E, EIF4EBP1, ELAVL4, ELF1, ELF2, ELL, ELL2, ELMO1, EMB, EMILIN2, EMP3, ENPP2, ENPP4, ENTPD1, EPB41L2, EPB41L3, EPHB2, EPS15, EPSTI1, EREG, ERICH1, ERP44, ETNK1, ETS2, ETV3, ETV5, ETV6, EVA1B, EVI2A, EVI2B, EVL, EYA2, F13A1, FAABTP, FABP3, FABP5, FAM111A, FAM117B, FAM120A, FAM13A, FAM168A, FAM20A, FAM20C, FAM53B, FAM78A, FAM91A1, FAR1, FAR2, FARP1, FBXL5, FCAR, FCER1G, FCER2, FCGBP, FCGR1A, FCGR2A, FCGR2B, FCGR3A, FCGRT, FCHO2, FCHSD2, FEM1B, FERMT3, FERRY3, FES, FEZ1, FEZ2, FFAR3, FFAR4, FGD2, FGD3, FGD4, FGFR1, FGL2, FGR, FHAD1, FIG4, FILIP1L, FKBP15, FKBP5, FLI1, FLII, FLVCR2, FMN1, FMNL1, FMNL2, FMNL3, FNBP1, FNDC10, FNDC3B, FNIP2, FOLR2, FOS, FOSB, FOSL2, FOXN3, FOXO3, FOXRED2, FPR1, FPR2, FPR3, FRG1, FRMD4A, FRMD4B, FSCN1, FTCDNL1, FTH1, FTL, FUCA1, FXYD5, FYB1, FZD1, FZD2, G0S2, G3BP1, GAA, GAB2, GABARAP, GADD45B, GAL3ST4, GALC, GALNT1, GALNT6, GALNT7, GAS2L3, GAS6, GAS7, GASK1B, GBA1, GBGT1, GBP1, GBP2, GBP4, GBP5, GCA, GCH1, GCLC, GCNT1, GDE1, GDI2, GEM, GFRA2, GGA1, GGA2, GIMAP1, GIMAP2, GIMAP4, GIMAP5, GIMAP6, GIMAP8, GIT2, GLIPR1, GLIPR2, GLRX, GLS, GLUL, GM2A, GMFB, GMFG, GMIP, GNA12, GNA13, GNA15, GNAI2, GNAI3, GNAQ, GNAS, GNB1, GNB2, GNB4, GNG10, GNG2, GNGT2, GNPDA1, GNPTAB, GNPTG, GNS, GOLIM4, GPATCH2L, GPBAR1, GPCPD1, GPD2, GPNMB, GPR107, GPR132, GPR137B, GPR141, GPR155, GPR160, GPR183, GPR42, GPR65, GPR84, GPR85, GPRIN3, GPSM3, GPX1, GPX4, GRB2, GRINA, GRK2, GRK3, GRN, GSAP, GSDMA, GSN, GSTO1, GSTP1, GYG1, GYPC, GZF1, H2AJ, HACD4, HAGHL, HAMP, HAPSTR1, HAS1, HAUS4, HAVCR2, HBEGF, HCAR2, HCAR3, HCK, HCLS1, HCST, HDAC9, HEATR3, HECA, HELZ, HENMT1, HERC3, HERPUD1, HES4, HESX1, HEXA, HEXB, HGF, HIF1A, HIPK3, HK1, HK2, HK3, HLA-A, HLA-B, HLA-C, HLA-DMA, HLA-DMB, HLA-DOA, HLA-DPA1, HLA-DPB1, HLA-DQA1, HLA-DQA2, HLA-DQB1, HLA-DQB2, HLA-DRA, HLA-DRB1, HLA-DRB5, HLA-E, HMOX1, HNMT, HOMER3, HPCAL1, HPGDS, HPS3, HPS5, HPSE, HRH1, HRH2, HS3ST1, HS3ST2, HSBP1, HSD17B14, HSP90AA1, HSPA1A, HSPA1B, HSPA6, HSPBAP1, HSPH1, HTR2B, HTRA4, HVCN1, ICAM1, ICAM4, ICAM5, ICOSLG, ID2, IER2, IER3, IER5, IER5L, IFFO1, IFI16, IFI27L2, IFI30, IFI44, IFI44L, IFI6, IFIH1, IFIT2, IFIT3, IFITM10, IFNAR1, IFNGR1, IFNGR2, IFT74, IGF1, IGFLR1, IGSF21, IGSF6, IKZF1, IL10, IL10RA, IL10RB, IL12RB1, IL15, IL16, IL17RA, IL18, IL18BP, IL1A, IL1B, IL1R2, IL1RN, IL2RA, IL4I1, IL6, INAFM2, ING3, INPP5D, INPPL1, IPMK, IQGAP1, IQGAP2, IRAG2, IRAK2, IRAK3, IRF2, IRF2BP2, IRF5, IRF8, IRS2, ISCU, ISG15, IST1, ITGA9, ITGAD, ITGAM, ITGAV, ITGAX, ITGB2, ITGB5, ITLN1, ITM2B, ITPKB, ITPR2, ITPRIPL2, ITSN1, ITSN2, IVNS1ABP, JAK2, JAML, JARID2, JDP2, JKAMP, JOSD1, JPT1, JUNB, JUND, KBTBD8, KCNAB2, KCNE1, KCNE3, KCNJ10, KCNJ2, KCNJ5, KCNMA1, KCNMB1, KCNQ1, KCTD12, KDM3B, KDM6B, KHSRP, KIAA0513, KIAA0930, KIF16B, KIF1B, KLF2, KLF4, KLF6, KLF7, KLHDC7B, KLHL2, KLHL6, KLHL8, KMO, KYNU, LACC1, LACTB, LAG3, LAIR1, LAMP1, LAMTOR1, LAMTOR2, LAMTOR3, LAMTOR4, LAP3, LAPTM5, LARP7, LAT2, LCP1, LCP2, LFNG, LGALS1, LGALS2, LGALS3, LGALS3BP, LGALS9, LGMN, LHFPL2, LILRA1, LILRA2, LILRA5, LILRA6, LILRB1, LILRB2, LILRB3, LILRB4, LILRB5, LIMD2, LIMK1, LIMS1, LIPA, LITAF, LMBRD1, LMO2, LMTK1, LNPEP, LONRF1, LOXL3, LPAR1, LPAR5, LPAR6, LPCAT1, LPCAT2, LPL, LPXN, LRCH4, LRFN4, LRMDA, LRP1, LRRC25, LRRC39, LRRC8C, LRRFIP1, LRRK1, LRRK2, LSP1, LST1, LTC4S, LXN, LY75, LY86, LY96, LYL1, LYN, LYPD5, LYSET, LYSMD2, LYVE1, LYZ, M6PR, MACROH2A1, MAF, MAFB, MAFF, MAMDC2, MAML1, MAML2, MAN1A1, MAN2B1, MANBA, MAP1LC3B, MAP2K1, MAP2K3, MAP3K1, MAP3K3, MAP3K8, MAP7D1, MAPK1, MAPKAPK3, MAPRE1, MARCKS, MARCO, MARF1, MARVELD1, MAT2A, MATK, MAX, MB21D2, MBD2, MBNL1, MBP, MCL1, MCOLN1, MCTP1, MCUB, MDFIC, MDM2, ME1, ME2, MED13L, MEF2A, MEF2C, MEFV, MERTK, METRNL, METTL22, MFAP5, MFHAS1, MFSD1, MFSD12, MGAT1, MGAT4A, MGAT5, MGLL, MGST3, MICAL1, MICOS10, MIDN, MIF4GD, MILR1, MIMS1, MINK1, MIS18BP1, MITF, MKNK1, MKNK2, MLKL, MMD, MMP12, MMP14, MMP19, MMP24OS, MMP25, MMP9, MNDA, MNMIP1, MOB1A, MOB1B, MOB3A, MOB3C, MPEG1, MPHOSPH6, MPPED2, MR1, MRAS, MRC1, MRC2, MRO, MS4A14, MS4A4A, MS4A6A, MS4A7, MSR1, MT1F, MT1H, MT2A, MTHFD2, MTHFR, MTMR14, MTMR6, MTPN, MTSS1, MVB12B, MX1, MX2, MXD1, MYCBP2, MYL6, MYLIP, MYO1E, MYO1F, MYO5A, MYO7A, MYO9B, MYOF, MYZAP, N4BP1, N4BP2L1, NAAA, NABP1, NAGA, NAGK, NAGLU, NAGPA, NAIP, NAMPT, NANS, NAP1L1, NBEAL1, NBN, NBPF14, NBPF19, NCEH1, NCF1, NCF2, NCF4, NCKAP1L, NCKAP5, NCOA4, NCOR2, NCR3LG1, NDST3, NECAP2, NEK7, NENF, NFAM1, NFATC1, NFATC2, NFE2L2, NFE2L3, NFIL3, NFKB1, NFKB2, NFKBIA, NFKBID, NFKBIE, NFKBIZ, NHLRC3, NICOL1, NIN, NINJ1, NIPSNAP2, NLRC4, NLRP3, NMI, NOAZFP, NOP10, NOTCH2, NPC2, NPL, NPTN, NR1H3, NR4A1, NR4A2, NR4A3, NRIP1, NRIP3, NRP1, NRP2, NRROS, NSL1, NSMAF, NT5C2, NTAN1, NUBP1, NUDT1, NUDT16, NUDT18, NUDT3, NUFIP2, NUP214, NUP58, NUP62, OAS1, OAS2, OAZ1, OAZ2, ODAD3, OGFRL1, OLFML2B, OLFML3, OLR1, OMG, OPN3, OSBPL11, OSBPL1A, OSBPL3, OSBPL8, OSCAR, OSM, OSTF1, OSTM1, OTOA, OTUD1, OTULINL, P2RX4, P2RX7, P2RY1, P2RY11, P2RY13, P2RY6, P4HA1, PABPC4, PACC1, PAG1, PAK1, PAK2, PANK2, PAPOLG, PAPSS1, PAPSS2, PAQR8, PARP11, PARP14, PARVB, PARVG, PBRM1, PBX3, PCBP1, PCNX4, PDCD1LG2, PDE1B, PDE4A, PDE4B, PDE4DIP, PDE6B, PDE6G, PDE8A, PDGFB, PDGFC, PDK4, PDPK1, PDPN, PDXK, PEA15, PEAK1, PEAK3, PECAM1, PELI1, PER1, PFDN5, PFKFB3, PFN1, PGD, PGLS, PHACTR1, PHACTR2, PHACTR4, PHC2, PHF11, PHKB, PHLDA1, PHTF2, PI4K2A, PIAS1, PICALM, PID1, PIF1, PIK3AP1, PIK3CD, PIK3IP1, PIK3R5, PIK3R6, PILRA, PIM3, PIP5K1C, PITHD1, PITPNA, PJA2, PKD2L1, PKIB, PKM, PKN1, PLA2G15, PLA2G2D, PLA2G4A, PLA2G7, PLAGL1, PLAU, PLAUR, PLB1, PLBD1, PLBD2, PLCB2, PLCL1, PLD3, PLEK, PLEKHA2, PLEKHB2, PLEKHG2, PLEKHM2, PLEKHO1, PLEKHO2, PLIN2, PLK3, PLSCR1, PLTP, PLXDC2, PLXNA1, PLXNB2, PLXNC1, PLXND1, PMAIP1, PMFBP1, PMP22, PNPLA6, PNRC1, POLR1F, POLR2A, POMP, POU2F2, PPARD, PPIF, PPM1M, PPM1N, PPP1CB, PPP1R15A, PPP1R15B, PPP1R18, PPP1R9B, PPP2CB, PPP2R3C, PPP3CA, PPP3R1, PPT1, PRCP, PRDM1, PRELID3A, PREX1, PRKACA, PRKACB, PRKAR2B, PRKCB, PRKCD, PRMT2, PRMT9, PRNP, PRR11, PRR13, PRUNE2, PRXL2C, PSAP, PSMB10, PSME4, PSMG2, PSTPIP2, PTAFR, PTBP3, PTCRA, PTEN, PTGER4, PTGS1, PTGS2, PTK2B, PTPN1, PTPN12, PTPN18, PTPN6, PTPN9, PTPRC, PTPRE, PTPRJ, PTPRO, PTTG1IP, PTX3, PUM1, PXN, PYCARD, PYGL, QKI, RAB10, RAB12, RAB1A, RAB20, RAB21, RAB31, RAB32, RAB34, RAB38, RAB39A, RAB3IL1, RAB42, RAB5C, RAB7A, RAB7B, RAB8A, RAB8B, RABEP1, RAC1, RAD51AP1, RALB, RALGDS, RANBP2, RAP1A, RAP1B, RAP2A, RAP2B, RAPGEF1, RAPGEF2, RARRES1, RASA1, RASA3, RASGEF1B, RASGRP3, RASGRP4, RASSF2, RASSF3, RASSF4, RASSF5, RB1, RBM47, RBMS1, RBMS2, RBPJ, RBX1, RCAN1, RCBTB2, RCC2, RCOR1, RCSD1, RECQL, REEP4, REL, RELT, REX1BD, RGL1, RGS1, RGS10, RGS18, RGS19, RGS2, RHBDF2, RHOA, RHOB, RHOBTB1, RHOG, RHOQ, RIC1, RILP, RILPL2, RIN2, RIN3, RIPK2, RIPK3, RIPOR1, RIT1, RNASE1, RNASE2, RNASE6, RNASEH2B, RNASEK, RNASET2, RNF114, RNF122, RNF13, RNF130, RNF135, RNF141, RNF144B, RNF146, RNF149, RNF166, RNF19B, RNH1, RNPEP, ROCK1, RPL12, RPL21, RPL26, RPL27A, RPL28, RPP25, RPS11, RPS13, RPS24, RPS27L, RPS28, RPS3A, RPS6KA1, RPS6KA4, RPS9, RRAGC, RRAGD, RSAD2, RSU1, RTN1, RTN2, RTN3, RTN4, RUBCNL, RUFY1, RUMY1, RUMY4, RUNX1, S100A11, S100A4, S100A9, S100B, SAMD4A, SAMD9, SAMD9L, SAMHD1, SAMSN1, SAP30, SARAF, SASH1, SBF2, SCAMP1, SCAMP2, SCARB2, SCARF1, SCIMP, SCLT1, SCN1B, SCPEP1, SCRN1, SDC3, SDCBP, SDCCAG8, SDS, SDSL, SEC11A, SEC14L1, SECTM1, SELENOP, SELENOT, SELENOW, SELL, SELPLG, SEMA3C, SEMA4A, SEMA4D, SERINC1, SERPINB1, SERPINB6, SERPINB8, SERPINB9, SESN1, SESN3, SESTD1, SETDB2, SETX, SFMBT2, SFR1, SFT2D1, SFT2D2, SFXN3, SGK1, SGK3, SGMS1, SGPL1, SGPP1, SGSH, SGTB, SH2B3, SH3BGRL3, SH3BP1, SH3BP2, SH3BP5, SH3GLB1, SH3PXD2B, SH3TC1, SHTN1, SIAH1, SIAH2, SIDT1, SIDT2, SIGLEC1, SIGLEC10, SIGLEC11, SIGLEC12, SIGLEC14, SIGLEC5, SIGLEC7, SIGLEC8, SIGLEC9, SIK1, SIRPA, SIRPB1, SIRT1, SKAP2, SLA, SLAMF7, SLAMF8, SLAMF9, SLC11A1, SLC11A2, SLC12A5, SLC15A2, SLC15A3, SLC15A4, SLC16A10, SLC16A3, SLC16A6, SLC17A5, SLC18B1, SLC19A2, SLC1A3, SLC1A5, SLC20A1, SLC25A19, SLC25A24, SLC25A36, SLC27A1, SLC29A3, SLC2A5, SLC2A8, SLC2A9, SLC31A2, SLC35A5, SLC35F6, SLC36A1, SLC37A2, SLC38A6, SLC38A7, SLC39A10, SLC3A2, SLC40A1, SLC43A2, SLC43A3, SLC45A4, SLC46A3, SLC49A3, SLC49A4, SLC4A7, SLC5A3, SLC66A3, SLC6A6, SLC71A2, SLC7A7, SLC7A8, SLC8A1, SLC8B1, SLC9A9, SLCO2B1, SLCO4A1, SLFN11, SMAP2, SMARCA2, SMCO4, SMCR8, SMIM3, SMIM30, SMPDL3A, SMYD4, SNAP23, SNAPC1, SNCA, SNN, SNX10, SNX11, SNX18, SNX2, SNX20, SNX24, SNX27, SNX29, SNX3, SNX30, SNX5, SNX6, SNX8, SNX9, SOAT1, SOCS3, SOD2, SORBS3, SP110, SPAG7, SPART, SPATA7, SPCS3, SPDYA, SPG21, SPHK1, SPI1, SPIC, SPIN1, SPINT2, SPIRE1, SPOCD1, SPP1, SPPL3, SPRED1, SPTLC2, SQOR, SRBD1, SRC, SRD5A3, SRGAP1, SRGAP2, SRGAP2B, SRGAP2C, SRGAP3, SRGN, SSH2, ST14, ST3GAL5, ST3GAL6, ST8SIA4, STAB1, STAC3, STARD13, STARD3NL, STARD7, STAT1, STAT2, STAT5A, STK10, STK24, STK32C, STMN1, STON2, STX11, STX12, STX4, STX6, STX7, STX8, STXBP2, SUCNR1, SUFU, SULT1A1, SUMF1, SUMO3, SUSD1, SUSD6, SWAP70, SYK, SYNGR2, TAB2, TAGAP, TALDO1, TAMALIN, TANC2, TANGO2, TANK, TAOK3, TATDN3, TBC1D1, TBC1D12, TBC1D14, TBC1D15, TBC1D22A, TBC1D8, TBC1D9, TBXAS1, TCF12, TCF7L2, TCHH, TCIRG1, TCN2, TENT2, TENT4B, TENT5A, TEP1, TESK1, TET2, TET3, TFCP2L1, TFEB, TFEC, TFPT, TFRC, TGFA, TGFB1, TGFBI, TGFBR1, TGFBR2, TGFBRAP1, TGIF1, TGOLN2, THAP2, THBD, THEMIS2, TIFAB, TIGAR, TIMD4, TIMP2, TIPARP, TIPE2, TK2, TLN1, TLNRD1, TLR1, TLR2, TLR4, TLR5, TLR6, TM2D2, TM4SF19, TM6SF1, TMBIM4, TMC6, TMC8, TMCC3, TMED8, TMEM106A, TMEM107, TMEM127, TMEM140, TMEM144, TMEM165, TMEM219, TMEM236, TMEM26, TMEM268, TMEM273, TMEM37, TMEM50A, TMEM51, TMEM60, TMEM70, TMEM86A, TMEM87B, TMEM91, TMEM9B, TMIGD3, TMOD2, TMSB10, TMX1, TNF, TNFAIP2, TNFAIP3, TNFAIP6, TNFAIP8, TNFRSF11A, TNFRSF14, TNFRSF1A, TNFRSF1B, TNFRSF21, TNFSF12, TNFSF13B, TNFSF15, TNFSF9, TNKS2, TNNI2, TNS3, TOP1, TOR4A, TPCN1, TPD52L2, TPK1, TPM3, TPM4, TPP1, TPT1, TRA2B, TRAPPC1, TRAPPC2L, TRAPPC5, TREM1, TREM2, TRIM14, TRIM22, TRIM69, TRIP12, TRMT1, TRPM2, TRPS1, TRPV2, TRPV4, TSHZ3, TSPAN14, TSPAN15, TSPAN33, TSPAN4, TSPO, TSPYL5, TTC7B, TTL, TTYH2, TTYH3, TUBA1B, TUBA1C, TUBGCP2, TVP23A, TWF2, TXLNB, TXNDC16, TXNIP, TYMP, TYROBP, UAP1L1, UBA3, UBA52, UBAC1, UBAC2, UBALD2, UBASH3B, UBE2D1, UBE2D3, UBE2E1, UBE2E2, UBE2L6, UBE2R2, UBE2W, UBLCP1, UBXN1, UBXN11, UCP2, UGCG, ULK2, UNC93B1, UPP1, UQCR11, USF2, USP15, USP36, USP37, USP4, USP6NL, UST, VAC14, VAMP3, VAMP5, VAMP8, VAPA, VASP, VAT1, VAV1, VCAM1, VCAN, VCPIP1, VEGFA, VEGFB, VIM, VMA22, VMO1, VMP1, VOPP1, VPS13C, VPS26A, VPS26C, VPS29, VPS35, VPS35L, VPS41, VSIR, VTI1B, WARS1, WASF2, WASHC2C, WASHC4, WBP1L, WDFY3, WDFY4, WDR1, WDR26, WDR36, WDR41, WDR75, WDR81, WDR82, WDR91, WIPF1, WNK1, WSB1, WTAP, WWP1, XPO6, YBX1, YBX3, YPEL4, YTHDF3, YWHAE, YWHAH, ZBTB1, ZBTB4, ZBTB7A, ZC3H12C, ZC3H12D, ZDHHC2, ZDHHC24, ZDHHC7, ZEB2, ZFAND5, ZFHX3, ZFP36, ZFP36L1, ZFYVE16, ZGLP1, ZMIZ1, ZMYM2, ZMYND15, ZNF106, ZNF189, ZNF267, ZNF331, ZNF358, ZNF385A, ZNF703, ZNF846, ZNRF2, ZSWIM6, ZYX, ZZEF1

Column: Data_Sheet_2.xlsx-Table_S4-Unnamed_2
Caption: (Ishigaki et al., 2020). The details of the two GWAS data are provided in **Supplementary Table 1**  Click here for additional data file
Genes (1443): AAK1, ABCB9, ABCC1, ABCD2, ABHD3, ABO, ABRACL, ABTB3, ACAP1, ACD, ACER1, ACOXL, ACSBG1, ACSL6, ACSS1, ACTL10, ADA, ADAM19, ADAM22, ADAM23, ADAM8, ADARB1, ADGRE5, ADGRG3, ADGRG5, ADORA2A, ADRB2, AEN, AGAP2, AHSA1, AK5, AKAP13, AKAP19, AKAP5, AKAP8, AKIRIN1, AKNA, ALDH1L2, ALOX5AP, AMD1, AMER2, AMPD1, ANK3, ANKRD12, ANKRD13D, ANKRD23, ANKRD28, ANKRD36, ANKRD36B, ANKRD36C, ANKRD37, ANKRD44, ANKRD55, ANO9, ANP32E, ANTXR2, ANXA1, ANXA2R, AP1G2, AP3M2, APBA2, APBB1, APBB1IP, APOBEC3C, APOBEC3D, APOBEC3F, APOBEC3G, APOBEC3H, AQP3, ARAP2, AREG, ARF6, ARGLU1, ARHGAP11B, ARHGAP15, ARHGAP25, ARHGAP30, ARHGAP45, ARHGAP9, ARHGDIB, ARHGEF1, ARHGEF3, ARID3B, ARID4B, ARID5A, ARID5B, ARL4A, ARL4C, ARL6IP5, ARMH1, ARRDC5, ASF1A, ASTE1, ATCAY, ATF7IP, ATG16L1, ATG2A, ATG9B, ATM, ATOSA, ATP1A3, ATP2A3, ATP8A1, ATP8A2, ATP8B2, ATXN1L, ATXN7, B2M, B3GALT2, B3GAT1, BACH2, BATF, BAZ1A, BBC3, BCAN, BCAS2, BCL11B, BCL2, BCL2L11, BCL9L, BCLAF1, BFSP2, BICD1, BICDL1, BIK, BIN2, BIRC3, BMAL1, BOLA2, BORCS5, BORCS8-MEF2B, BPGM, BRD1, BTG1, BTG2, BTG3, BTLA, BTN2A2, BTN3A1, BTN3A2, BUB1, BUB3, C11orf21, C12orf42, C16orf54, C17orf107, C1orf56, C21orf91, C2CD4D, C9orf78, CACNA2D2, CACNB1, CACYBP, CALM1, CAMK4, CARD11, CARD8, CARMIL2, CARNS1, CASP10, CASP3, CASP4, CASP8, CASS4, CASZ1, CBFB, CBLB, CCDC12, CCDC136, CCDC144A, CCDC184, CCDC186, CCDC69, CCDC88B, CCDC88C, CCDC97, CCL4, CCL5, CCND2, CCND3, CCNDBP1, CCNH, CCNI2, CCNL1, CCR2, CCR4, CCR5, CCR6, CCR7, CCSER2, CD160, CD19, CD2, CD200R1, CD226, CD244, CD247, CD27, CD28, CD37, CD38, CD3D, CD3E, CD3G, CD44, CD48, CD5, CD52, CD53, CD55, CD6, CD69, CD7, CD70, CD79A, CD79B, CD8A, CD8B, CD96, CDC14A, CDC42EP3, CDC42SE1, CDC42SE2, CDCA4, CDK17, CDK5R1, CDK5RAP1, CDKN1B, CDKN2AIP, CDKN2C, CDKN2D, CDR2, CDRT4, CEBPZ, CELA1, CELF2, CEMIP2, CENPC, CENPK, CENPM, CEP128, CERK, CES4A, CFAP119, CFAP54, CFLAR, CGAS, CHD1, CHD2, CHD3, CHI3L2, CHMP7, CHN1, CHODL, CHORDC1, CHRNA1, CHST11, CHST12, CHST2, CHST6, CIBAR2, CIRBP, CITED2, CKAP2, CKLF, CLDND1, CLEC2B, CLEC2D, CLIC3, CLIC5, CLK1, CLMP, CMC1, CMTM7, CNBD2, CNKSR1, CNN2, CNOT6L, CNR2, CNTRL, COLGALT2, COLQ, COMMD6, COQ10B, CORO1A, CORO7, COX6B2, CPA3, CPA5, CPNE5, CPNE7, CRACR2A, CREB3L2, CRELD2, CREM, CRIP1, CRLF3, CRTAM, CSF1, CSF2, CSKMT, CSRNP1, CST7, CTLA4, CTSW, CWF19L2, CXCL13, CXCR4, CXCR6, CYFIP2, CYLD, CYTH1, CYTIP, DAPP1, DBF4, DCAF16, DCTN6, DDB2, DDIT4, DDX24, DDX27, DDX5, DDX6, DEDD2, DEF6, DEFA3, DENND1C, DENND2D, DENND4A, DERL3, DFFB, DGKA, DHX36, DIAPH1, DIP2A, DLX2, DNAH8, DNAJA1, DNAJA4, DNAJB1, DNAJB14, DNAJB4, DNAJB6, DNAJB9, DNAJC9, DNTTIP2, DOCK10, DOCK8, DOK2, DPEP1, DPP4, DQX1, DRAXIN, DRC2, DTHD1, DUSP11, DUSP16, DUSP2, DUSP26, DUSP4, DUSP5, E2F5, EDARADD, EEF1A1, EEF1B2, EEF1G, EEF2, EEIG1, EGR4, EHD1, EID3, EIF4A2, EIF4E3, EIF5, ELAPOR1, ELF1, ELOVL4, ELOVL5, EMB, EML4, EMP3, ENTPD4, EOMES, EPB41, EPB42, EPC1, EPCIP, EPHX4, EPOR, ERAP2, ERLEC1, ERN1, ERP27, ESR2, ETS1, ETV3, EVI2A, EVI2B, EVL, EXOG, EZH2, EZR, FAM107B, FAM117A, FAM133B, FAM153A, FAM177A1, FAM184B, FAM53C, FAM78A, FAS, FASLG, FAU, FBLN7, FBXL14, FBXL16, FBXL3, FBXL8, FBXO33, FBXO34, FBXO43, FBXW7, FCGR3B, FCHSD1, FCMR, FCRL2, FCRL3, FCRL5, FCRL6, FGD3, FGF22, FGFBP2, FGFBP3, FGFR1OP2, FKBP11, FKBP4, FLI1, FLT3LG, FMNL1, FNBP1, FNBP4, FOXP1, FRMD4B, FSD1, FUS, FUT8, FXYD5, FXYD7, FYB1, FYN, G3BP2, GABARAPL1, GABPB1, GALNT10, GALNT3, GALNT6, GATA3, GBP5, GCC2, GCH1, GCNT4, GCSAM, GDPD5, GFI1, GFPT2, GHRL, GIMAP2, GIMAP4, GIMAP7, GIPR, GLCCI1, GLIPR1, GLIPR2, GMFG, GMIP, GMPPB, GNA15, GNAO1, GNB3, GNG2, GNG7, GNL3, GNLY, GOLGA7B, GOLGA8A, GOLGA8Q, GPBP1, GPCPD1, GPN1, GPR132, GPR135, GPR150, GPR171, GPR18, GPR183, GPR35, GPR65, GPR68, GPRIN3, GPSM3, GRAP2, GRIK4, GRK6, GSPT1, GSTM2, GTF2B, GTF3C1, GTPBP1, GYG1, GYPC, GZMA, GZMB, GZMH, GZMK, GZMM, H1-10, H1-3, H2AC11, H2AC13, H2AC15, H2AC25, H2AC8, H2AX, H2BC11, H2BC14, H2BC15, H2BC26, H2BC9, H3-3B, H3-5, H3C1, H3C10, H3C8, H4C16, H4C2, HASPIN, HAUS3, HBP1, HCST, HECA, HELB, HEMGN, HENMT1, HERC1, HERPUD1, HERPUD2, HIC1, HIPK1, HIVEP2, HLA-C, HLA-E, HLA-F, HMGB2, HMGN4, HNRNPA0, HNRNPA1, HNRNPDL, HNRNPLL, HNRNPUL1, HOPX, HOXB2, HSH2D, HSP90AA1, HSP90AB1, HSPA13, HSPA1A, HSPA1B, HSPA1L, HSPA6, HSPA8, HSPD1, HSPE1, HSPH1, HTRA4, HUS1B, ICAM2, ICAM3, ICOS, IER2, IFFO2, IFI16, IFITM1, IFITM2, IFNG, IFNL1, IFRD1, IGFL2, IGL, IGLL1, IGLL5, IGSF22, IKZF1, IKZF3, IL10RA, IL12RB1, IL12RB2, IL16, IL17A, IL18R1, IL18RAP, IL2, IL21R, IL23A, IL23R, IL27RA, IL2RB, IL32, IL4, IL4R, IL5RA, IL7R, INPP4A, INPP4B, INPP5D, INSL3, IPCEF1, IRAG2, IRF1, IRF4, IRF9, ISG20, ITGA4, ITGAE, ITGAL, ITGB7, ITK, ITM2C, ITPKB, ITPR3, ITPRIPL1, IZUMO4, JAK3, JAKMIP1, JAKMIP2, JAML, JCHAIN, JHY, JMJD1C, JMJD6, JMJD7-PLA2G4B, JMY, JOSD1, JSRP1, JUN, JUNB, JUND, KANSL2, KATNAL1, KCNA3, KCNAB2, KCNK12, KCNK6, KCNQ5, KDM2A, KDM2B, KDM4C, KDM6B, KHDC1, KIAA0040, KIAA0513, KIF13B, KIF19, KIF21B, KIF2A, KIF3C, KIF5C, KIR2DL1, KIR2DL4, KIR3DL2, KISS1R, KIZ, KLF13, KLF3, KLF6, KLHDC4, KLHL11, KLK1, KLRB1, KLRC1, KLRC2, KLRC4, KLRD1, KLRF1, KLRG1, KLRK1, KMT2E, KMT5C, KPNA2, KRT13, KRT81, KRT86, L1TD1, LAG3, LAMP5, LASP1NB, LAT, LAX1, LBH, LCK, LCN8, LCP1, LCTL, LDHB, LDLRAD4, LDLRAP1, LEF1, LEFTY2, LEPROTL1, LETM2, LIF, LIMD2, LINS1, LLGL1, LMBR1L, LMNA, LMNB1, LMOD3, LPAR2, LPCAT4, LPIN1, LPXN, LRBA, LRP2BP, LRP8, LRRC7, LRRC8C, LRRFIP1, LRRN3, LRTM3, LSP1, LTA, LTB, LTB4R, LTK, LUZP1, LY9, LYAR, LYST, MAK, MAL, MALT1, MAP1A, MAP4K1, MAP9, MAPK13, MAPK1IP1L, MATK, MBNL1, MBP, MCF2L2, MCL1, MCOLN2, MCPH1, MCTP2, MCUB, MDFIC, MED17, MED30, MED31, MEI1, METTL15, METTL4, METTL8, METTL9, MFHAS1, MFNG, MGAT4A, MICB, MIDEAS, MIER1, MIS18BP1, MIXL1, MLC1, MLKL, MLLT3, MOB3A, MOB4, MORN3, MPP2, MPP7, MPRIP, MPZL3, MRPL1, MRPL18, MRPS6, MSC, MSI2, MSS51, MTFP1, MTHFD2, MX2, MYADM, MYBL1, MYCBP2, MYF6, MYH3, MYL11, MYL12A, MYLIP, MYO1F, MYO1G, MYOM2, MYT1L, MZB1, N4BP1, N4BP2, N4BP2L1, N4BP2L2, N4BP3, NAA16, NAA50, NABP1, NAF1, NANOS1, NAP1L4, NAP1L5, NBEAL2, NCAM1, NCDN, NCF1, NCK2, NCOR1, NCOR2, NCR1, NCR3, NDC80, NDEL1, NECAP1, NEFL, NELL2, NFATC1, NFATC2, NFKB2, NIBAN1, NIPAL3, NKG7, NKTR, NLRC3, NLRC5, NLRP1, NLRP7, NOMO2, NOP53, NOP58, NPAT, NPIPB11, NPIPB5, NR3C1, NR4A1, NR4A2, NRIP3, NSD3, NSG1, NSMCE3, NTRK1, NTRK2, NUCB2, NUP210, NUP98, NUSAP1, NXPE3, OASL, ODC1, ODF2L, OGA, OPRM1, ORAI1, ORAI2, OSBPL7, OTUD7A, OXCT1, OXNAD1, P2RX1, P2RX5, PABPC1, PABPC3, PADI4, PAFAH1B1, PARD6A, PARM1, PARP15, PARP8, PASK, PATL2, PBX4, PBXIP1, PCBP3, PCED1B, PCNX1, PCNX2, PCSK7, PDCD1, PDCD4, PDCL3, PDE3B, PDE4A, PDE4B, PDE4D, PDE7A, PER1, PGAP1, PHF1, PHF20, PHTF2, PIK3CD, PIK3CG, PIK3IP1, PIK3R1, PIK3R5, PIM1, PIP4K2A, PITPNC1, PKHD1L1, PKIA, PLAAT4, PLAC8, PLCH2, PLEKHB1, PLEKHN1, PLK3, PLPP5, PM20D1, PMAIP1, PMCH, PMEPA1, PNOC, PNP, PNRC1, POLH, POLR1E, POLR1F, POLR2A, POLR3E, POU2AF1, POU3F1, POU5F2, PPM1K, PPP1CB, PPP1R15A, PPP1R16B, PPP1R18, PPP1R2, PPP2R2B, PPP2R5C, PPP3CC, PPWD1, PRDM1, PRDM2, PRDM8, PRF1, PRKCB, PRKCH, PRKCQ, PRKD2, PRKD3, PRMT2, PRMT7, PRMT9, PROK2, PRPF38B, PRR5L, PRR7, PRSS16, PSTPIP1, PTGDR, PTGER2, PTGER4, PTK2B, PTPN1, PTPN13, PTPN2, PTPN22, PTPN4, PTPN7, PTPRC, PTPRCAP, PVRIG, PYHIN1, QPCTL, RAB11FIP1, RAB27A, RAB30, RAB8B, RABGAP1L, RAC2, RALGAPA1, RAP1B, RAPGEF6, RASA2, RASA3, RASAL3, RASGRP1, RASGRP2, RASSF5, RBL1, RBL2, RBM14, RBM34, RBM38, RBM39, RBM4, RBM48, RBM5, RBM6, RBM8A, RBMS1, RCAN3, RCSD1, REL, RELB, RELT, RESF1, RFLNB, RFX1, RFXAP, RGCC, RGL4, RGPD2, RGPD5, RGPD8, RGS1, RGS2, RGS9, RHEBL1, RHOF, RHOH, RIC3, RICTOR, RINL, RIPOR2, RLN1, RLN2, RNF125, RNF138, RNF139, RNF145, RNF157, RNF166, RNF168, RNF19A, RNGTT, RNMT, RNPS1, RORA, RPL10A, RPL13, RPL13A, RPL17, RPL17-C18orf32, RPL18, RPL18A, RPL21, RPL23A, RPL26, RPL27A, RPL28, RPL3, RPL31, RPL32, RPL34, RPL36, RPL36AL, RPL4, RPL41, RPL6, RPL9, RPLP2, RPS10, RPS15, RPS15A, RPS18, RPS19, RPS2, RPS21, RPS25, RPS27, RPS27A, RPS28, RPS29, RPS3, RPS3A, RPS6, RPS6KA5, RPSA, RSBN1, RSRC2, RSRP1, RUBCN, RUNX2, RUNX3, S100A4, S100A6, S100Z, S1PR2, S1PR4, S1PR5, SACS, SAFB2, SAG, SAMD3, SAMD9, SAMSN1, SARAF, SATB1, SBK1, SC5D, SCML4, SCNN1B, SCRG1, SCX, SDR42E2, SEL1L3, SELENOK, SELL, SELPLG, SEMA4D, SENP3, SERPINB9, SERTAD1, SESN1, SETD2, SF1, SFI1, SFMBT1, SGPP2, SGTB, SH2D1B, SH2D2A, SH2D3A, SH3BGRL3, SH3BP1, SH3YL1, SHISA2, SHISAL2A, SHLD1, SIK3, SINHCAF, SIRAL2, SIRPG, SIT1, SKAP1, SKIL, SLA, SLA2, SLAIN1, SLAMF1, SLAMF6, SLAMF7, SLBP, SLC14A2, SLC18A2, SLC1A5, SLC25A12, SLC25A26, SLC26A4, SLC2A3, SLC35E1, SLC35E2B, SLC35F2, SLC35F3, SLC38A1, SLC3A2, SLC41A1, SLC4A10, SLC4A7, SLC52A1, SLC5A3, SLC71A1, SLC7A5, SLC7A6, SLCO5A1, SLF1, SLFN12L, SLFN13, SLFN5, SMAD7, SMAP2, SMARCA2, SMCHD1, SMPD3, SMPDL3B, SNAI3, SNPH, SNRK, SNRPN, SNURF, SNX20, SOCS1, SP100, SP140, SP140L, SPATA2L, SPCS3, SPDYA, SPINK2, SPN, SPNS3, SPOCK2, SPON1, SPSB3, SPTY2D1, SRGN, SRPRA, SRRT, SRSF2, SRSF5, SRSF7, SRSF8, SS18L2, SSPN, ST6GALNAC1, ST6GALNAC4, ST8SIA1, ST8SIA4, STAP1, STAT3, STAT4, STING1, STIP1, STK10, STK17A, STK17B, STK4, STMN3, STN1, STX11, STX1A, SUN2, SUPT3H, SUSD3, SYNE1, SYNE2, SYNGAP1, SYNGR3, SYNRG, SYTL1, SYTL2, SYTL3, TAF1D, TAF4B, TAF7, TAFA1, TAGAP, TANK, TAP1, TARS3, TAS1R3, TBC1D10C, TBC1D19, TBC1D31, TBCC, TBX21, TC2N, TCAF2, TCF25, TCF7, TCP11L2, TDP1, TENT5C, TERF2IP, TES, TESPA1, TEX12, TGFB1, TGIF1, TGIF2, THEM4, THEMIS, TIFA, TIPARP, TLE3, TLE4, TLE5, TLL2, TMC6, TMC8, TMCC2, TMEM102, TMEM120B, TMEM154, TMEM156, TMEM170A, TMEM200A, TMEM217, TMEM225B, TMEM243, TMEM71, TMF1, TMIGD2, TNFAIP3, TNFAIP8, TNFRSF13B, TNFRSF13C, TNFRSF17, TNFRSF18, TNFRSF1B, TNFRSF25, TNFRSF4, TNFSF14, TNFSF4, TNFSF8, TNFSF9, TNIK, TNRC6B, TNS4, TOB1, TOGARAM2, TOP6BL, TOPORS, TOX, TPPP, TPRG1, TPSAB1, TPSB2, TPT1, TRABD, TRABD2A, TRADD, TRAF1, TRAF3IP3, TRAPPC10, TRAT1, TRDMT1, TRERF1, TRIM22, TRIM46, TRIM59, TRIM61, TRMO, TSEN54, TSHR, TSPAN32, TSPAN5, TSPOAP1, TSPYL1, TTC16, TTC19, TTC39B, TTN, TTPAL, TUBA1A, TUBA3D, TUBA4A, TUBB4B, TVP23C, TXK, TXNDC11, TXNDC15, TXNIP, UBALD2, UBASH3A, UBB, UBC, UBE2D3, UBE2J1, UBE2S, UHRF2, ULBP2, UNC13D, USP15, USP20, USP35, USP36, UTS2, VAMP1, VAMP2, VAV1, VCPKMT, VILL, VPS37B, VSIG8, VSIR, WDR47, WDR74, WDR86, WHRN, WIPF1, WNT10A, WNT10B, XBP1, XCL1, XCL2, XKR6, XYLT1, YIPF5, YPEL1, YPEL5, YTHDC1, YWHAZ, ZAP70, ZBED2, ZBED4, ZBP1, ZBTB1, ZBTB25, ZBTB35, ZBTB38, ZC3H12A, ZC3H12D, ZC3H7A, ZC3H8, ZC3HAV1, ZDBF2, ZFAND2A, ZFP36, ZFP36L2, ZFYVE28, ZNF10, ZNF101, ZNF121, ZNF14, ZNF165, ZNF184, ZNF215, ZNF222, ZNF224, ZNF250, ZNF266, ZNF267, ZNF276, ZNF280B, ZNF287, ZNF296, ZNF331, ZNF350, ZNF365, ZNF394, ZNF410, ZNF430, ZNF483, ZNF571, ZNF600, ZNF675, ZNF683, ZNF699, ZNF701, ZNF773, ZNF791, ZNF80, ZNF831, ZNF92, ZNRF3, ZSWIM4
